Paper: PMC3962195
Source: Rummagene, which extracts columns of genes from supplementary tables. Genes are given as human symbols even where the study used another organism, and not in the table's order.

Column: CSBJ-7-e201304004_SM0001.xlsx-SDEGs_with_p-values_0_01-Gene_Symbol
Caption: A Network View on Parkinson's Disease  Click here for additional data file
Genes (255): ACACB ACHE ACOT7 ADAM23 ADGRB3 AFF1 AGBL5 AMER2 ANKRD34A AP3B2 AP3D1 APBA1 API5 AQP11 ARFGEF3 ARHGDIG ASMTL ASTN1 ATF7IP ATOH8 ATP13A2 ATP2B2 ATP6V0D1 ATP6V1G2 ATP6V1H ATR B3GALNT1 B4GALT6 BABAM2 BCKDK BEX1 BSN C1QTNF4 CACNA1G CACNB3 CALM3 CALY CAMK2N2 CAPRIN1 CDH8 CDK5R2 CELF4 CEP41 CHML CHST3 CISD1 CLIP3 CNIH2 CNPY2 CNST CNTNAP1 COX11 CPQ CTDSPL CTXN3 CX3CL1 CYB5B DBNDD1 DCLK1 DDX41 DEAF1 DENND6B DHRS11 DMTN DNAJC5 DOK6 DPP6 DTNA EFNB3 ERBIN FAM168A FBXL16 FBXL2 FBXO9 FBXW12 FGF12 FGFR1 FKBP5 FLCN FXYD6 FXYD7 GARNL3 GLS GNG3 GOLGA8B GRIA1 GSS GTF3A GUCY1B1 HAUS2 HIGD1B HPCAL4 HS6ST3 HTRA2 IL17RB IMP4 ITPK1 ITPR1 JPT1 KATNB1 KAZN KCNIP4 KCNQ2 KIF21B KIF3C L1CAM LGALS8 LONRF2 LPP LRP1B LYPLA1 MAP1LC3A MAPK8 MAPK8IP2 MAPK8IP3 MBLAC2 ME3 MED24 METAP2 MKNK2 MMD MORN4 MPND MPPED2 MT1F MT1H MT1HL1 MT1M MT1X MT2A MTCL1 MYOT NCAM1 NCDN NDRG4 NDUFS1 NECAP1 NEDD4L NETO2 NIPSNAP1 NUPR1 OCRL OR7A5 PAK1 PARD3 PCDH8 PCSK1 PCYOX1L PEX26 PFN2 PITPNB PKP4 PLCB1 PLD3 PLEKHA5 PLIN2 PLIN3 PLPPR4 PNMA3 PPP4R4 PRDX2 PRKDC PRRG3 PRRT1 PSD3 PSMD12 PSME3 PTBP1 PTPRN PTPRN2 QPCT R3HDM1 RAB11FIP3 RAB11FIP4 RAB3A RASGRF1 RASL10A RBFOX2 REPS2 RIMBP2 RIMS1 RIMS3 RNF11 RNF112 RNFT2 RNMT RPH3A RTF1 RTL8C RTN2 RUNDC3A SBNO1 SCAI SCN3B SEC23A SEC61A2 SELENOP SEMA6D SEZ6L SGIP1 SHC4 SLC22A3 SLC23A2 SLC25A22 SLC25A40 SLC2A13 SLC38A7 SLC8A2 SLCO4A1 SLIT1 SMARCA4 SNCA SNCG SPTAN1 SRD5A1 SSBP3 SSTR1 STX1B STXBP1 SURF1 SUSD4 SV2C SYN1 SYNGR3 SYNJ1 TBC1D2B TCEA2 TMEM130 TMEM14B TMEM50B TNIP2 TPD52L1 TRA2A TRIM9 TSPYL4 TUBB3 TYRO3 UBE2N UNC13A VAMP2 VARS1 VCL VEZT VPS33B VPS36 VRK1 WNT3 ZCCHC12 ZDHHC18 ZMAT3 ZNF397 ZNF503 ZNRD2 ZNRF1 ZXDC
